Gene lists read by software from the paper's tables and supplementary files (Rummagene). Names were converted to human gene symbols, whatever the organism studied; row order is not kept.

Genes (94): GOLM1 GPRC5A PDLIM1 EEF1A1 PARM1 FOSB CDK6 SPTBN1 CHPF URAD MYOF SPINK5 HEPH SELENBP1 FAM3D MUC6 MT1G MYH14 GALNT1 TFF3 TSPAN8 TSPAN1 MT-ND3 EPB41L2 TMEM256 PON2 MS4A8 MET SEMA5A EREG ITGA6 BBLN AKAP19 BMP4 LGALS4 RPL39 TGFBI ADAM10 ATP5ME PIGR HMGCS2 POF1B CD81 APP ASS1 GOLGB1 MT-ND4L LCN2 AGRN LPGAT1 MT-ATP8 ATF3 FAT1 NENF MUC5AC FTH1 PRSS3 IGFBP2 ST6GAL1 CCND2 TSPAN3 IRS2 GPCPD1 ZMAT3 DHRS7 MRAS CDH17 ALDH3A1 DPP4 MXD4 RPL41 ABLIM1 PPP3CA PNRC1 SELENOS FMOD IGFL2 TCF7L2 SLC38A10 LPP IL33 STIM2 ARPC1B SELENOM DPEP1 UCP2 RPL22 SOD3 NDUFB1 HSPG2 PCMTD1 TNRC6B PSAP RRBP1
Column: 41420_2025_2567_MOESM4_ESM.xlsx-Sheet1-C0

Genes (100): TUBB4B CDC20 TUBA1B DDX1 FOS CDKN3 INSIG1 H1-10 EIF3J PRDX2 CYCS CSE1L PTTG1 MT1G MT1E EIF5A STMN1 HMGB1 HNRNPA2B1 SRSF3 HMGB2 RFC1 DUSP1 TUBB DDX18 HSP90AA1 CKS1B MT2A ACAT2 CMSS1 MKI67 PFDN6 IDH2 JUN LDHA TOMM40 FKBP11 FABP5 PA2G4 HNRNPM CLDN3 ID2 MYC PRELID1 HSPB1 DDIT4 PRC1 CLSPN PRMT1 MIF RRM2 HSP90B1 CBX5 PCP4 NUPR1 HBA2 HMGCS1 EIF4E HSPA5 ARF4 PBK HBA1 RRP15 PCK1 ZRANB2 PSMC3IP ENO1 PLBD1 H2AZ1 HMGN2 EIF5B CKB RFC3 SLIRP FDPS UBE2S PLA2G2A TPM1 JUNB HMGA1 SRSF7 CLDN4 DDX21 HNRNPDL IER3 EIF6 MT1X SMOC2 LLPH CDX1 NME1 NUCLEOLIN NMI SOX4 IER2 BIRC5 ASCL2 PUM3 RSRC2 ID3
Column: 41420_2025_2567_MOESM4_ESM.xlsx-Sheet1-C1

Genes (97): UBE2L6 IFITM3 TSPAN1 CES2 CAPG IFI6 MDM2 HLA-B PRODH REG4 MT-ATP8 TP53I3 GRN SLPI OAS3 SYTL1 CDKN1A KRT18 SLC40A1 PLXNB2 LAMB3 ISG20 ABHD2 LGALS3BP HLA-C SMIM22 SERPINB5 TCEA3 TXNIP SFN RHOC NECTIN4 KRT8 POLD4 C19orf33 HLA-E S100A10 PARP9 RSAD2 ISG15 MX1 IFIT1 LGALS9 AQP3 IFIT3 ARPC1B GPX2 TRIM29 TNFSF10 CAPN2 GPRC5A GCC2 MUC13 RNF213 EPSTI1 ANKRA2 IFI44 COL17A1 CD81 SHFL LIPH FDXR SAMD9 DTX3L GOLGA2 DSP SAT1 KLK10 PLK3 GDF15 ADD3 BBC3 FXYD3 GALNT1 SDCBP2 SUGCT S100A11 S100P RRM2B WDR24 MYH14 IFI44L IFI27 SERPINE2 BTG1 XPC ADIRF BST2 TIMP1 KRT19 TMEM59 CD55 PSAP SAV1 MISP OPTN ZMAT3
Column: 41420_2025_2567_MOESM4_ESM.xlsx-Sheet1-C2

Genes (88): CPEB4 IFI27 FAM107B RPSA2 EPPK1 NICOL1 EEF1A1 SMIM22 RPL26 BTG1 ZMAT3 CDKN1A ANKRA2 MDM2 S100A10 WDR24 NENF GAMT COL17A1 JUND GALNT1 C19orf33 ROMO1 CD81 GPX2 RETSAT ATOX1 ZNF524 TXNIP FDXR ABHD2 TCEA3 S100A11 RPL22 GCC2 KRT19 NDUFV3 SAV1 IFI6 CES2 SFN YPEL3 FOSL2 S100P USP53 SAT1 LAMB3 TP53I3 PNRC1 NDUFB1 SUGCT POLD4 SYF2 TP53INP1 GRN DSP MT-ATP8 PLCD3 FXYD3 RPL41 SERPINE2 BBC3 FLNA METTL27 PRODH PSTPIP2 GPX1 ATP5ME OPTN MT-ND4L GNAS EEF1G PROCR TAX1BP3 AQP3 RPL39 BBLN XPC PDLIM1 TMEM256 RRM2B NECTIN4 PSAP RPS17 SERPINB5 RHOC RPL17 SYTL1
Column: 41420_2025_2567_MOESM4_ESM.xlsx-Sheet1-C3

Genes (100): MKI67 CDKN3 CSE1L TOP2A CDX1 HMGA1 H4C3 CXCL2 ENO1 RSRC2 BIRC5 LGALS3 ASCL2 FABP5 SRSF3 HMGCS1 CKAP2 UBC CLDN4 H1-0 UBE2S HNRNPM AURKA HBA1 SRSF7 CENPE CMSS1 H2AC14 TPM1 H2AC20 FDPS STMN1 HMGN2 HSPA5 HNRNPDL DDX18 H1-10 PBK IER3 PRMT1 SPATS2L EIF5A ACAT2 CKS2 ISYNA1 RFC3 RHOV CKS1B HNRNPA2B1 CBX5 PSMC3IP TUBB4B RARRES1 H2AC17 H1-2 TESC H2AZ1 BTG3 MYC IDH2 NUSAP1 IER2 CDC20 CLDN3 HSPB1 CLSPN HSP90B1 PUM3 FOS PTTG1 H1-3 H1-4 HMGB2 CKB NUCLEOLIN PRELID1 TUBA1B UBE2C ID2 CDK1 KPNA2 JUNB PLAC8 CCNB1 CYCS NME1 PLBD1 RRM2 PRC1 PLK1 TPX2 TOMM40 RFC1 LDHA HSP90AA1 HBA2 CENPF INSIG1 TUBB HMGB1
Column: 41420_2025_2567_MOESM4_ESM.xlsx-Sheet1-C4

Genes (100): PRELID1 MT1G CDX1 ARF4 CENPF IER3 FOS KPNA2 PLA2G2A TOP2A INSIG1 UBE2C CLSPN ISG15 CDC20 CKS2 CYCS NUPR1 TUBB CENPE EPSTI1 HMGB1 MX1 ID1 SRSF7 HES4 H1-4 HSPA5 ASCL2 IDH2 UBE2L6 EIF5A BST2 PTTG1 CLDN3 HSP90B1 LDHA PSMB9 RRM2 TUBB4B IFITM3 NFKBIA H1-3 MT1E HNRNPDL MKI67 MT1X UBE2S HMGA1 IER2 H2AC20 TOMM40 H1-10 BIRC5 PRMT1 H2AZ1 FKBP11 TPX2 PARP9 MT2A CDK1 IFI6 JUN IFI44 CDKN3 H1-0 ENO1 RIGI CKS1B IRF7 NUSAP1 HMGCS1 HSP90AA1 SAMHD1 JUNB CCNB1 HMGB2 PRC1 CXCL2 NUCLEOLIN AURKA H1-2 FDPS IFI27 IFI44L IFIT3 FABP5 PLK1 TUBA1B H4C3 IFIT1 PSMC3IP PBK ACAT2 PLBD1 SRSF3 CKB ID2 ID3 IFI35
Column: 41420_2025_2567_MOESM4_ESM.xlsx-Sheet1-C5

Paper: PMC12179298
